Paper: PMC8292366
Gene lists read by software from the paper's tables and supplementary files (Rummagene). Names were converted to human gene symbols, whatever the organism studied; row order is not kept.

Column: 41598_2021_94154_MOESM1_ESM.docx-1-Symbol; 41598_2021_Article_94154.nxml--Symbol
Caption: Protein assessments. (a) Western blot showing expression of FASN in H295R and SW**1**  Supplementary Information
Genes (6): ALDH2 FASN GDI1 HINT1 KCND3 MDGA1
